Gene lists read by software from the paper's tables and supplementary files (Rummagene). Names were converted to human gene symbols, whatever the organism studied; row order is not kept.

Genes (19): CCL11, CCL2, CCL21, CCL22, CCL27, CCL28, CCL5, CCL8, CX3CL1, CXCL1, CXCL10, CXCL11, CXCL12, CXCL13, CXCL16, CXCL2, CXCL5, CXCL9, RARRES2
Column: 13287_2020_Article_1979.nxml--Chemokine
Caption: The Lama**2**  Proteome analysis of chemokines in muscle biopsies of dyW miceTime since birth, weeks1CCL21CXCL13CCL6C5/C5aCCL28RARRES2CCL27CXCL16CCL11CX3CL1IL-16CXCL10CXCL11CCL2CXCL1CXCL5CCL8CCL12CCL22CXCL9CC3/CCL4CCL9/CCL10CXCL2CCL5CXCL12

Paper: PMC7607684
